Paper: PMC8770819
Gene lists read by software from the paper's tables and supplementary files (Rummagene). Names were converted to human gene symbols, whatever the organism studied; row order is not kept.

Column: Table_1.xlsx-Sheet1-A_total_of_91_acknowledged_CR_genes_were_concluded_to_identify_distinct_CR_patterns
Caption: 91 acknowledged CR genes were curated and analyzed to identify distinct CR patterns ( **Table S1**)  Click here for additional data file
Genes (91): MTNR1A METTL3 DHX9 CREB1 CRY1 HDAC3 FBXL3 ID3 BHLHE40 CSNK1E ATF5 HDAC2 KLF10 NCOA2 BTRC HNRNPD NCOR1 PROX1 F7 PPARA PTEN TOP1 SETX CREM SKP1 UBC FAS DYRK1A EP300 OGT CIART RORC RORA NONO PML CRY2 SIRT1 CPT1A KMT2A PER2 PPP1CC RAI1 PPP1CB GFPT1 BHLHE41 ID2 MAGED1 NPAS2 AHCY USP2 ATF4 RBM4B PRKAA2 CLOCK SREBF1 MYBBP1A FBXW11 TIMELESS CRTC1 PPARGC1A PRMT5 NAGLU PER1 NGFR NR1D2 DBP CSNK1D LGR4 AHR PER3 NAMPT SIK1 BMAL1 BTBD9 NRIP1 NFIL3 GSK3B PROK1 NR1D1 HDAC1 MTTP CUL1 PPP1CA THRAP3 HNF1B DDX5 MTA1 KDM5A PRKAA1 RORB HNRNPU
